Gene lists read by software from the paper's tables and supplementary files (Rummagene). Names were converted to human gene symbols, whatever the organism studied; row order is not kept.

Genes (85): SEMA3C SLC18A2 CAMTA1 SLC5A7 KCNAB3 SNCAIP SNAP29 SLC6A4 NENF NPY KCNB1 GABRG1 PSD2 MPZL1 GLS TNR RTN1 CBLN4 SLC1A2 NGDN CLTC PSD3 NTNG1 SYT3 SLC24A2 CLSTN3 STON2 GABRA1 NEUROD4 GPR37 NLGN1 VAPA SYT2 MYEF2 CLCA2 SYBU CACNA1C OLFM3 KCNQ5 CAB39 NEUROG1 OPRM1 KCNJ14 NETO2 NOCT GJA1 NBEA SYNGR3 SLC12A2 SGMS2 NAV1 SLC2A14 CPLX2 SACS NRP2 NELL2 SLC9A9 SEMA5A CLDN12 SCN3B KCNN3 CLTA SV2B KCNS3 SEMA3A KCNA4 NPTN GRID2 GABRA4 CEPT1 CACNA1D GRIA3 CACNA1E CPLX1 CARF SCAMP1 BDNF SLC6A17 CNTN1 NEUROG2 KCNG3 CLCN3 GRM5 CLOCK MNX1
Column: fnins-14-00924.nxml--Human
Caption: all identified miRNAs with shared dysregulation in SE animals and mTLE + HS patients. **Table 3**  Predicted targets of miRNA commonly dysregulated in human and rat TLEsGeneBDNFGLSNPY1RSCN7aSLC18A2SYNGR3GABRA1SCN3BCLCN3NEUROG1CACNA1DCPLX1KCNAB3KCND1KCNJ6KCNS3NTNG1SLC24A2SLC5A7SLC6A5SYT3TNPO1–NEDD1SEPT2SLC12A1SLCO1B2-CACNB4CACNA2D1GABARAPL1SCN2ASEMA5ASLC12A2SLC9A5NELL2SEMA3D

Genes (32): CACNA2D1 TNPO1 SLC6A5 SLC24A2 NEDD1 SCN2A SEMA5A KCND1 BDNF NEUROG1 SLC12A1 SLC18A2 SLC9A5 GLS KCNJ6 NPY1R SCN3B NTNG1 GABARAPL1 SEMA3D SLC5A7 KCNS3 CLCN3 SLC12A2 SYT3 KCNAB3 CACNB4 SYNGR3 NELL2 CPLX1 CACNA1D GABRA1
Column: fnins-14-00924.nxml--Unnamed_3

Paper: PMC7522367
